Paper: PMC10270271
Source: Rummagene, which extracts columns of genes from supplementary tables. Genes are given as human symbols even where the study used another organism, and not in the table's order.

Column: ACN3-10-983-s002.xlsx-Feuil1-Unnamed_16
Caption: onset parkinsonism. List of variants found and their pathogenecity scores are found in Table **S2**  Appendix S2  Click here for additional data file
Genes (27): PSEN1, PINK1, ACMSD, LRRK2, SPG11, FBXO7, DNAJC6, EPG5, NAPRT, LRP10, POLG, VPS35, PARK7, VCP, PODXL, TNR, PLA2G6, TNK2, VPS13C, PANK2, PRKN, DCTN1, MAPT, PSEN2, EIF4G1, DNAJC13, GRN

Column: ACN3-10-983-s003.xlsx-Panel_V3-List_of_Genes_in_the_Twist_custom_panel; ACN3-10-983-s003.xlsx-Panel_V3-Unnamed_4
Caption: genes, which are mostly associated with Parkinsonism (panel details are available in the Table **S1**)  Appendix S1  Click here for additional data file
Genes (30): ATP13A2, PINK1, PLA2G6, LRRK2, DNAJC13, DNAJC6, PODXL, SPG11, EIF4G1, TNR, RIC3, PRKN, TH, UCHL1, FBXO7, POLG, TMEM230, DCTN1, SNCA, VPS13C, PANK2, PARK7, RAB39B, GCH1, GBA1, VPS35, SYNJ1, ADORA1, TNK2, CHCHD2

Column: ACN3-10-983-s003.xlsx-Panel_V3-Unnamed_2
Caption: genes, which are mostly associated with Parkinsonism (panel details are available in the Table **S1**)  Appendix S1  Click here for additional data file
Genes (14): VPS35, EIF4G1, FBXO7, PRKN, PARK7, SYNJ1, LRRK2, DNAJC13, ATP13A2, DNAJC6, PINK1, SNCA, VPS13C, CHCHD2
